Gene lists read by software from the paper's tables and supplementary files (Rummagene). Names were converted to human gene symbols, whatever the organism studied; row order is not kept.

Genes (8): CCL2, CXCL8, IGF1, IL10, IL13, IL2, KITLG, VEGFA
Column: FEB4-6-1008.nxml--Unnamed_0
Caption: As shown in Table **2**  Comparison of the expression of cytokines by antibody array (pooled liver homogenates). Expressed by a ratio of the control‐HFD as 1.00IL13IL1αIL1βIFNγAngiotensinIGF1control‐HFD = 1.00IL10MCP1IL2VEGFSCFGROIL8IL12p40p70

Paper: PMC5055037
